Source: Rummagene, which extracts columns of genes from supplementary tables. Genes are given as human symbols even where the study used another organism, and not in the table's order.

Genes (15): TCHH, MAL, PDC, GLA, GLS, MMUT, LCT, CFB, PIGS, FLNA, LYST, GK, ACAA1, AVP, PIGQ
Column: 12934_2025_2883_MOESM1_ESM.xlsx-S4-Table_S5_Genes_up-regulated_under_elevated_HHP

Paper: PMC12798034
